Paper: PMC6900373
Source: Rummagene, which extracts columns of genes from supplementary tables. Genes are given as human symbols even where the study used another organism, and not in the table's order.

Column: MGG3-7-e1006-s001.docx-0-Gene
Caption: region was amplified via polymerase chain reaction (PCR) with primer sets listed in Table **S1**  Click here for additional data file
Genes (8): ARID1B, COL17A1, COL5A1, GUCY2C, OTUD7B, PCSK5, PTPRJ, RCOR2
